Source: Rummagene, which extracts columns of genes from supplementary tables. Genes are given as human symbols even where the study used another organism, and not in the table's order.

Genes (29): IL2RA, STAT1, SPINK5, ITGB2, CD40LG, SH2D1A, IL21R, RAB27A, CASP8, STAT5B, ELANE, LYST, DKC1, DOCK8, FERMT3, CTSC, ATM, XIAP, MECP2, MYH9, UNC13D, IKBKG, PLCG2, PRF1, MAGT1, BLM, IL2RG, PRKCD, ITK
Column: v1.xml-Table_3-Gene_s_a

Paper: PMC3917661
